Source: Rummagene, which extracts columns of genes from supplementary tables. Genes are given as human symbols even where the study used another organism, and not in the table's order.

Genes (5): CA1, CA14, CA3, CA4, CCS
Column: 41598_2019_Article_38729.nxml--Pop_ID
Caption: Plant sensitivity to glyphosate was reduced under high temperatures and elevated CO2 levels (Table **1**)  Chenopodium album (CA) and Conyza canadensis (CC) populations sampled in California and the percentages of plants surviving glyphosate treatment at the labeled field rate under different environmental conditions% Survived (ne)CA1CA3CA4CA14CCSCC2CC4CC8

Paper: PMC6379362
